Source: Rummagene, which extracts columns of genes from supplementary tables. Genes are given as human symbols even where the study used another organism, and not in the table's order.

Genes (12): ABCB6, AMBP, BLVRA, BLVRB, FECH, FTH1, FTL, HBG1, MT1G, PIR, SLC40A1, SLC7A11
Column: ars.2017.7176.nxml-Table-Function
Caption: NRF2 (unpublished data). However, NRF2 mediates transcription of ferritin and ferroportin iron buffering systems (**Table 1**)  Iron-Related Human Genes Regulated by NRF2Heme synthesis and O2 transportHBG1ABCB6FECHHeme catabolismHMOX-1BLVRABLVRBAMBP→A1MNonheme iron bufferingFTLFPN1PIRCancer progressionFTH1FerroptosisSLC7A11MT-1G

Paper: PMC6208163
